Gene lists read by software from the paper's tables and supplementary files (Rummagene). Names were converted to human gene symbols, whatever the organism studied; row order is not kept.

Genes (17): CACNA1A CNTNAP2 CTBP1 DLGAP4 DRG2 GPS2 IFFO1 ITGAE PFAS PLEKHB1 RBMS1 RELB SPATS2L TMEM33 TRAK2 VAMP1 VNN2
Column: 1755-8794-3-53.nxml--Gene_Symbol
Caption: had lower expression levels in resistant compared with sensitive CLL samples (463 out of 47**2**)  Significantly up- and down-regulated genes that discriminate resistant (R) from sensitive (S) CLL patients and that are common to males (M) and females (F)TRAK2CACNA1ACNTNAP2CTBP1DLGAP4DNAPTP6DRG2GPS2HOM-TES-103ITGAEPFASPLEKHB1RBMS1RELBTMEM33VAMP1VNN2

Paper: PMC2994775
